Paper: PMC7034409
Gene lists read by software from the paper's tables and supplementary files (Rummagene). Names were converted to human gene symbols, whatever the organism studied; row order is not kept.

Column: fneur-11-00032.nxml--Name
Caption: brain development by focusing on their involvement in the actions of NSCs or NPCs (**Table 1**)  The C2H2-ZNFs involved in brain development, NDDs, and/or other neuropsychiatric disordersPoly-ZNFsADNP2BCL11A (ZNF858A)BCL11B (ZNF858B)FEZF1 and FEZF2GLI3GLIS1GLIS2TSHZ3ZIC1ZIC2ZIC3ZIC4ZIC5ZNF148ZNF292ZNF385BZNF407ZNF462ZNF507ZNF521ZNF536ZNF711ZNF774ZNF804A*ZNF865POZ/BTB-ZNFsZBTB7CZBTB16ZBTB20ZBTB21ZBTB32ZBTB45ZmC2H2-1KRAB-ZNFsPRDM15 (ZNF298)ZBTB11ZBTB18ZEB1ZEB2ZKSCAN4ZNF8ZNF18ZNF30ZNF34ZNF41ZNF74ZNF81ZNF181ZNF182ZNF302ZNF354CZNF439ZNF496ZNF517ZNF519ZNF528ZNF534ZNF541ZNF546ZNF559ZNF568ZNF589ZNF599ZNF673ZNF674ZNF713ZNF717ZNF746ZNF778ZNF780BZNF860ZNF862SCAN-ZNFsZNF24/ZNF191ZSCAN10ZSCAN31 (ZNF323)
Genes (66): ADNP2, GLI3, GLIS1, GLIS2, KRABD4, TSHZ3, ZBTB11, ZBTB16, ZBTB18, ZBTB20, ZBTB21, ZBTB32, ZBTB45, ZBTB7C, ZEB1, ZEB2, ZIC1, ZIC2, ZIC3, ZIC4, ZIC5, ZKSCAN4, ZNF148, ZNF18, ZNF181, ZNF182, ZNF292, ZNF30, ZNF302, ZNF34, ZNF354C, ZNF385B, ZNF407, ZNF41, ZNF439, ZNF462, ZNF496, ZNF507, ZNF517, ZNF519, ZNF521, ZNF528, ZNF534, ZNF536, ZNF541, ZNF546, ZNF559, ZNF568, ZNF589, ZNF599, ZNF674, ZNF711, ZNF713, ZNF717, ZNF74, ZNF746, ZNF774, ZNF778, ZNF780B, ZNF8, ZNF804A, ZNF81, ZNF860, ZNF862, ZNF865, ZSCAN10
